Paper: PMC7185809
Gene lists read by software from the paper's tables and supplementary files (Rummagene). Names were converted to human gene symbols, whatever the organism studied; row order is not kept.

Column: main.nxml--Name
Caption: types, such as macrophages, dendritic cells, NK cells and eosinophils, might also express 4-1BB (**Table 1**)  Characteristics and distribution of T cell co-stimulatory moleculesaB7.1 or B7.2ICOSLOX40L4-1BBLCD70CD30LCD40LIGHTPD-L1 or PD-L2
Genes (8): CD27, TNFRSF8, TNFRSF14, ICOS, CD28, CTLA4, TNFRSF4, CD40LG

Column: main.nxml--Ligand
Genes (5): TNFSF14, ICOSLG, TNFSF8, CD70, CD40
